Paper: PMC11911335 (part 1 of 3)
Gene lists read by software from the paper's tables and supplementary files (Rummagene). Names were converted to human gene symbols, whatever the organism studied; row order is not kept.

Column: Table1.xlsx-Supplementary_Table_S1-Supplementary_Table_S1_Fetal_kidney_and_WT_signatures_curated_from_Young_MD_et_al_Science_2018
Genes (94): ADGRF1, ADH1C, AGR2, ALDH1A1, ANXA3, AP1M2, ARHGAP8, ARL4C, BLNK, BMP3, CALB1, CAPN6, CCDC198, CDH1, CDH16, CLDN19, CLDN3, CLDN4, CLDN6, CLDN7, CLDN8, COBLL1, CRB3, DNER, ELF3, ELF5, EMX1, EMX2, EPCAM, ESRP1, FAM3B, FMN1, FXYD3, GALNT3, GPR160, HMGCS2, IRF6, ITGA2, KCNJ15, KDF1, KLF5, KRT18, KRT19, KRT8, LAD1, LHX1, LLGL2, LRATD2, LYPD6B, MAL, MAL2, MAP7, MARVELD3, NAALADL2, NIPAL1, NMU, OCLN, OVOL1, PERP, POU3F3, PPL, PROM2, PRPS2, PRSS22, PRSS8, PTPN3, RAB25, RDH10, RGL3, SCIN, SCUBE3, SH2D3A, SH3YL1, SIM1, SLC44A3, SMIM22, SOX9, SPINT1, SPTLC3, ST14, TACSTD2, TBC1D9, TESMIN, TFAP2A, TMC4, TMEM125, TMEM45B, TMEM52B, TMPRSS2, TNFRSF12A, TOX3, TPD52, TSPAN1, WFDC2

Column: Table1.xlsx-Supplementary_Table_S1-Unnamed_1
Genes (245): ABCA5, ACOT7, ACSL3, ANAPC7, ANKRD35, AP1S2, APOO, ARL6IP6, ARMC9, ARRB2, ATAT1, ATIC, ATP6V0E2, BCL7A, BEX1, BEX2, BMPER, BRD3OS, BST2, C12orf76, C1QTNF7, CADM1, CAP2, CASP8AP2, CBX2, CCDC74A, CCDC74B, CD24, CDH2, CDH7, CENPW, CHRNA1, CITED1, CLTA, COL26A1, COL2A1, COL9A2, COMMD3, CPSF3, CRABP2, CUTA, CXADR, DCTPP1, DDX1, DHCR7, DNAAF2, DNAJC11, DNAJC9, DOLPP1, DPYSL4, DUSP4, DYNLT2B, EEF1G, EFNA4, EHMT2, ELAVL4, EPB41, ETV1, ETV4, ETV5, EYA1, EZH2, FADS1, FAM219B, FAM241B, FANCF, FEN1, FLYWCH2, G6PD, GABARAP, GFRA1, GINS2, GLMN, GNPDA1, GPR39, GTF2IRD1, H1-0, H2AC25, HAS2, HILPDA, HLA-DQB1, HLA-DQB2, HMGA2, HNRNPA1L2, HOXA10, HOXA9, HOXB2, HOXB5, HOXB6, HOXB9, HOXC10, HOXC4, HOXC5, HOXC6, HOXC8, HOXC9, HOXD9, HSDL1, IFT81, INTS14, KAT5, KBTBD4, KCTD6, KIZ, KLK6, KLK8, LAMA4, LBX2, LRATD1, LRRC61, LY6H, LYPD1, LYRM4, MACROH2A2, MAP2, MCM2, MCM3, MCM5, MCM6, MCM7, MEOX1, MIX23, MLLT11, MRPL49, MSH2, MSH6, MSI1, MTG1, MTHFS, NAE1, NASP, NAXE, NBAS, NDUFS5, NIPSNAP1, NKAIN3, NME1, NME7, NNAT, NOL11, NOVA1, NPM3, NT5DC1, NTRK2, NUDT11, NUDT15, NUDT16L1, OCIAD2, OSBPL6, OSR1, PAFAH1B3, PAICS, PARP1, PCBP4, PCNA, PCTP, PDCD11, PDCD4, PDGFC, PDRG1, PDZD7, PEG10, PFKP, PGD, PISD, PNMA8A, POLE3, PRDX2, PRMT6, PRPSAP2, PRR4, PRXL2A, PSAT1, PTPN14, RAD51C, RAE1, RASSF4, RBM23, RBM4B, REC8, RFC4, RFC5, RNF175, RNF34, RPA2, RTN1, RTN3, SALL1, SCG5, SFXN1, SGPL1, SHISA3, SHMT2, SIL1, SINHCAF, SIX1, SIX2, SLC15A1, SLC38A1, SLC38A7, SLF1, SNRNP25, SOX11, SPATA33, SPOCK2, ST8SIA4, STK33, STXBP6, SULT1A1, SYCE1L, TANC1, TBC1D8, TESC, TFAP4, THOC3, THOC6, THYN1, TIMCC, TMCC3, TMEM100, TMEM216, TMEM97, TMSB15A, TNFRSF19, TOMM34, TRIL, TRIT1, TSTD1, TTF1, UBE2L6, UCHL1, UCP2, UHRF1, UNG, UQCC6, VPS72, WASF3, WDR54, YEATS4, ZNF195, ZNF385C, ZNF516, ZNF559, ZNF738, ZNHIT3

Column: Table1.xlsx-Supplementary_Table_S1-Unnamed_2
Genes (1317): AACS, AAMP, AASDH, AATF, ABCD3, ABT1, ABTB1, ACAA1, ACO2, ACOT8, ACSL1, ACSL3, ACTN4, ACTR1B, ADAM17, ADAM9, ADAMTS9, ADI1, ADIPOR1, ADO, AFDN, AGPAT1, AGPAT2, AGRN, AGTRAP, AIF1, AIF1L, AJUBA, AKT2, ALCAM, ALG14, ALG2, ALG5, ALKBH7, AMMECR1, AMOTL2, AMZ2, ANAPC16, ANXA2, AOPEP, AP3D1, API5, APLP1, APLP2, APPBP2, AQP3, AQP7, ARAF, ARF1, ARF3, ARFIP2, ARHGAP24, ARHGAP28, ARHGAP29, ARHGAP5, ARHGEF12, ARHGEF3, ARID3A, ARID3B, ARL1, ARL14EP, ARL3, ARMCX1, ARMCX3, ARMH4, ASMTL, ASS1, ATF6B, ATOX1, ATP1A1, ATP2C1, ATP5F1C, ATP5F1D, ATP5IF1, ATP6AP1, ATP6AP2, ATP6V0B, ATP6V0D1, ATP6V1C1, ATP6V1D, ATP6V1E1, ATP6V1G1, ATP6V1H, ATPAF1, ATRAID, AXL, B3GAT3, B4GAT1, B9D1, BABAM2, BAIAP2, BAZ2A, BBLN, BBX, BCAM, BCAP31, BCAR1, BCAR3, BCAT2, BEX2, BEX4, BICD1, BLOC1S1, BMI1, BMP4, BMP7, BNIP2, BRD7, BROX, BSG, BST2, BUD23, C11orf58, C11orf71, C15orf61, C17orf58, C19orf81, C1D, C1GALT1, C1GALT1C1, C2orf76, C5orf15, C8orf58, C8orf82, CA10, CA11, CALCOCO1, CALR, CAMK2A, CANX, CAPZA2, CARD10, CAST, CBLB, CBR4, CCBE1, CCDC106, CCDC12, CCDC8, CCN2, CCNDBP1, CCPG1, CCZ1, CD151, CD164, CD2AP, CD46, CD59, CD63, CD9, CDC14A, CDC25B, CDC42EP1, CDC42EP2, CDC42EP3, CDC50A, CDH2, CDH3, CDIPT, CDK2AP2, CDKN1B, CDKN1C, CDON, CELF2, CEP20, CERS2, CFAP298, CFAP45, CFAP68, CFL2, CGNL1, CHCHD5, CHD4, CHD7, CHI3L1, CHMP2A, CHMP4B, CHMP5, CHTOP, CHURC1, CIB1, CIRSR, CITED2, CKB, CLDN5, CLIC5, CLIP3, CLPP, CLPTM1, CLPX, CLSTN1, CLTB, CMAS, CMBL, CMIP, CMTM3, CMYA5, CNBD2, CNDP2, CNIH1, CNOT3, CNPY2, CNTFR, COA4, COA5, COA8, COASY, COL13A1, COL18A1, COL9A1, COMMD3, COMMD7, COMMD8, COMT, COPE, COPG1, COPS7A, COPZ1, COQ4, COQ5, COQ8B, CORO1B, CORO2B, COX14, COX17, COX5B, COX6A1, COX6C, COX7A2, CPAMD8, CPD, CPEB4, CPNE3, CPXM1, CRB2, CREB3L2, CRELD1, CRIM1, CRYAB, CSDC2, CSNK1D, CSNK2B, CST3, CTBP1, CTDSP1, CTNNAL1, CTSD, CTSF, CTSL, CTTN, CTTNBP2, CUL5, CXADR, CXXC4, CXXC5, CYB561D2, CYB5D2, CYB5R1, CYRIB, CYSTM1, DAB2, DACH1, DACH2, DAD1, DAG1, DAZAP2, DCAF8, DCDC2, DCXR, DDN, DDOST, DDR1, DDRGK1, DDX17, DEMA1, DEPTOR, DERL2, DHCR7, DHX29, DHX30, DLG2, DMAC1, DMAC2L, DMAP1, DMD, DNAJB12, DNAJB2, DNAJB9, DNAJC10, DNAJC15, DNAJC3, DNALI1, DNPH1, DNTTIP1, DOC2B, DOK1, DPF2, DPM2, DPP3, DRC11, DSC1, DSC2, DSG2, DST, DSTN, DUSP10, DUSP14, DUSP23, DUSP3, DYNC2LI1, DYNLRB1, DYNLT1, DYNLT3, DYRK4, EAPP, EBAG9, ECH1, ECHDC2, ECHDC3, EFEMP1, EFHC1, EFNB1, EFNB2, EI24, EIF1AY, EIF2B3, EIF3G, EIF3M, EIF6, ELF2, ELMO2, ELOVL5, EMC10, EMC3, EMC6, EMC7, EMID1, ENPEP, EPB41L5, EPHX1, EPM2AIP1, EPN1, EPS8L2, EPSTI1, ERBB4, ERBIN, ERI3, ERLEC1, ERP44, ESCO1, ETFB, ETHE1, EXOC2, EXOC4, EXOSC4, EZR, F3, FAAH, FAM174A, FAM229B, FAM234A, FAM3A, FAM81A, FAT1, FBLN2, FBXL15, FBXL5, FBXO17, FBXO21, FBXO8, FBXO9, FBXW5, FDFT1, FDXR, FGF1, FGFR4, FHIT, FIGN, FIS1, FKBP2, FNBP1, FNDC3B, FOXC1, FOXC2, FOXD1, FOXO3, FOXP1, FOXP2, FRAS1, FREM2, FRMD1, FRMD3, FRMD4B, FRS2, FRY, FSAF1, FUCA2, FUNDC1, FUZ, FXR1, FXYD1, FYN, FYTTD1, G6PC3, GAA, GABARAPL2, GABRA2, GADD45A, GALNT2, GALT, GANAB, GAS1, GAS6, GDE1, GET1, GFRA3, GGCX, GHITM, GINM1, GJA3, GKAP1, GLG1, GLMP, GMDS, GMPR2, GNPDA1, GOLIM4, GOLM1, GPAA1, GPC6, GPD1, GPHN, GPKOW, GPR108, GPR137, GPR162, GPRC5A, GPSM1, GPX3, GRHPR, GRINA, GRK5, GRN, GSDMD, GSN, GSS, GSTA4, GSTZ1, GTF3C1, GUCY1B1, GULP1, H1-0, H1-2, H2AC25, H2AC6, H2AJ, H2BC21, H2BC5, H3-5, HACD2, HACL2, HAGH, HBP1, HDAC6, HDGF, HDHD2, HDLBP, HERPUD1, HES4, HEXA, HEY1, HIBADH, HIGD2A, HINT2, HIPK2, HLA-A, HM13, HMGCL, HMGCS1, HMGN3, HNRNPH2, HOXA7, HOXA9, HOXD1, HRAS, HS3ST3B1, HSBP1L1, HSD17B14, HSD17B7, HSDL2, HSP90B1, HSPA12A, HSPA5, HTRA1, HYOU1, IARS1, IARS2, ICE2, ID4, IDH3B, IDH3G, IER3IP1, IFNAR1, IFT27, IFT38, IFT43, IGF1R, IGFBP2, IGFBP4, IL10RB, IL13RA1, IL17RD, IL1R1, IMPDH1, INF2, ING4, INTS11, IP6K2, IQGAP2, IRF2BPL, ISCU, ISOC1, ITFG1, ITGA3, ITGA6, ITIH5, ITM2B, ITSN2, JAGN1, JARID2, JKAMP, JMJD8, JTB, JUP, KANK1, KAT5, KBTBD11, KCNH2, KDELR1, KIRREL1, KIRREL2, KIZ, KLC1, KLHDC2, KLHDC9, KLHL22, KLHL29, KLK6, KLRB1, KMT2C, KMT5C, KRCC1, KREMEN2, KRT19, KYAT1, LAMA5, LAMB1, LAMB4, LAMC1, LAMP1, LAMP2, LAMTOR3, LAMTOR5, LANCL1, LAPTM4B, LEFTY1, LEPROT, LGALS3BP, LGR4, LHPP, LHX1, LIAT1, LIMK2, LITAF, LMAN2, LMBRD1, LMF1, LMX1B, LOXL1, LRCH4, LRP10, LRPAP1, LRRC41, LRRC47, LRRC4C, LRRC61, LRRFIP1, LSR, LTAP1, LTBP4, LYST, LZTS2, MAF1, MAFB, MAGED1, MAGEF1, MAGEH1, MAGI2, MAGT1, MAP1LC3B, MAPK3, MAT2A, MAT2B, MAZ, MBOAT7, MBTPS1, MCC, MCFD2, MCRS1, MCUB, MED15, MED16, MED21, MED25, MED4, MED7, METTL3, MGAT2, MGAT5, MIB1, MIB2, MICOS13, MICU2, MID1IP1, MIEN1, MKRN1, MKRN2, MLF2, MLXIP, MMADHC, MME, MMP14, MMP23B, MMP24OS, MOAP1, MOB4, MORN2, MOSPD1, MPLKIP, MRC2, MRGPRF, MRPL10, MRPL14, MRPL23, MRPL24, MRPL28, MRPL33, MRPL34, MRPL36, MRPL39, MRPL4, MRPL40, MRPL53, MRPL54, MRPL55, MRPS18A, MRPS18B, MRPS18C, MRPS28, MRPS7, MSI2, MSMO1, MSRB2, MT1F, MT1X, MTFR1L, MTHFD2L, MTHFS, MTIF3, MTPN, MTRES1, MTX2, MVB12A, MXRA7, MXRA8, MYDGF, MYG1, MYH3, MYH9, MYL12B, MYL4, MYL9, MYLK, MYO1C, MYO1E, MYO5C, MYOZ1, MZF1, N4BP2, N4BP2L2, NAA20, NAA60, NAB2, NAPA, NAV2, NBDY, NBPF14, NBR1, NCBP2AS2, NCOA4, NCOR2, NCSTN, NDFIP1, NDFIP2, NDN, NDNF, NDRG1, NDRG2, NDUFA1, NDUFA13, NDUFA5, NDUFA7, NDUFAF3, NDUFB10, NDUFB2, NDUFB9, NDUFC1, NDUFC2, NDUFS8, NDUFV2, NDUFV3, NEBL, NECAB1, NECTIN1, NECTIN2, NES, NEU1, NFE2L1, NFKBIL1, NFU1, NGLY1, NHERF1, NHERF2, NID1, NINJ1, NIPSNAP3A, NIT1, NKAIN4, NLK, NME3, NMRK1, NOC2L, NOTCH2, NPAS3, NPC2, NPEPPS, NPHS1, NPHS2, NPNT, NPR1, NRIP1, NRIP2, NRSN2, NSD1, NSDHL, NSMCE1, NSMCE3, NSUN5, NTNG1, NTPCR, NTRK2, NUCB1, NUDCD2, NUDT16L1, NUDT5, NUDT9, OCIAD1, OLA1, OLFM2, OLFM3, OLFML2A, ORC4, ORMDL1, OS9, OSR2, OSTM1, OXLD1, P3H2, P4HTM, PABPN1, PAK1, PALLD, PALS1, PAM, PAPPA, PARD3B, PARD6B, PARD6G, PARVA, PAX8, PBX2, PBXIP1, PC, PCBD1, PCBP1, PCDH9, PCMT1, PCMTD2, PCYOX1, PDCL3, PDE4DIP, PDE6B, PDHB, PDHX, PDIA3, PDIA4, PDK2, PDLIM2, PDLIM5, PDLIM7, PDPN, PEG10, PFDN6, PFKL, PGRMC2, PHACTR4, PHF3, PHLDB1, PHYHD1, PHYHIP, PHYKPL, PIGC, PIGF, PIGO, PIGP, PIGS, PIGT, PILRB, PIP5K1A, PJA2, PKIG, PLA2R1, PLAC1, PLAG1, PLCE1, PLCG2, PLD3, PLEKHB1, PLEKHG3, PLOD2, PLPP1, PLPP3, PLRG1, PLTP, PLXNA2, PLXNB2, PMVK, PNKD, PNPLA2, PNPLA4, PODXL, POGLUT1, POLA2, POLR2A, POLR2L, POMGNT1, PON1, PON2, POR, PPCS, PPIB, PPM1H, PPP1R16A, PPP1R1A, PPP1R7, PPP1R9A, PPP2CB, PPP2R2B, PPP6C, PRCC, PRDX6, PRELID3B, PRKCI, PRMT5, PRMT6, PRR13, PRUNE2, PRXL2A, PSAP, PSENEN, PSMB1, PSMB4, PSMB6, PSMC2, PSMD1, PSMD3, PSMD6, PSMD8, PSMG4, PTBP3, PTDSS2, PTGDS, PTGER4, PTGES2, PTGR3, PTH1R, PTK7, PTOV1, PTPA, PTPRA, PTPRD, PTPRF, PTPRO, PTPRQ, PTS, PXDN, QSOX1, R3HCC1, RAB11FIP1, RAB18, RAB2A, RAB3IL1, RAB6B, RAB7A, RAD23A, RAD23B, RAMAC, RAMP1, RANBP3, RASSF10, RASSF7, RASSF8, RBFOX1, RBM23, RBM42, RBM7, RBMS1, RBPMS, RCAN1, RCHY1, REEP5, REPIN1, RETREG1, RETREG2, REXO2, RFPL1, RGS10, RGS3, RHBDD2, RHBDD3, RHOT1, RIPOR1, RMND5B, RNF114, RNF13, RNF139, RNF145, RNF167, RNF170, RNF181, RNF220, RNH1, ROBO2, RPAIN, RPH3AL, RPL36AL, RPN1, RPN2, RPP25L, RPTOR, RSPH3, RSPO1, S100A13, S100A2, S100A4, S100A6, S100A7, SAMD11, SARAF, SBDS, SBSPON, SC5D, SCAMP3, SCAND1, SCAP, SCARB2, SCRN2, SCUBE3, SCYL1, SDC2, SDC4, SDF4, SEC11C, SEC14L1, SEC23B, SEC61B, SEL1L, SELENOK, SELENOP, SELENOT, SEMA3B, SEMA3G, SERINC1, SERINC3, SERINC5, SERPINB9, SERPIND1, SESN2, SFT2D1, SFXN2, SGCE, SGMS1, SH3RF1, SHISA2, SHKBP1, SIGMAR1, SLC16A1, SLC25A4, SLC26A11, SLC33A1, SLC35A5, SLC35F5, SLC35H1, SLC37A4, SLC38A10, SLC39A10, SLC3A2, SLC48A1, SLC7A8, SLC9D1, SLK, SLU7, SMAD4, SMARCD3, SMCO4, SMDT1, SMIM1, SMIM10L1, SMIM19, SMIM20, SMIM26, SMIM30, SMTNL2, SNAPIN, SNCA, SNRPG, SNRPN, SNX1, SNX10, SNX17, SNX4, SNX8, SORL1, SORT1, SOST, SPARC, SPATA13, SPATA20, SPINT2, SPNS1, SPOCK2, SPON2, SPPL2A, SPTAN1, SQOR, SQSTM1, SRGAP1, SRGAP2C, SRP19, SRSF5, SRSF8, SSBP2, SSR4, ST3GAL1, ST3GAL6, ST6GALNAC2, ST6GALNAC3, ST6GALNAC6, ST8SIA1, STARD7, STK24, STMP1, STON2, STRBP, STT3A, STT3B, STUB1, STX7, STXBP2, STXBP3, SUCO, SULF1, SULT1A1, SUMF1, SUMF2, SUPT4H1, SURF1, SYMPK, SYNGR2, SYNPO, SYTL1, SYTL4, TACC2, TAF3, TAPBP, TAX1BP1, TBCA, TBCC, TBL2, TBXAS1, TCEA2, TCEAL2, TCEAL3, TCF21, TCF7L1, TCF7L2, TCTA, TCTN1, TEAD3, TEAD4, TERF1, TERF2IP, TESC, TET3, TEX264, TGFBR2, TGFBR3, THAP5, THAP8, THSD7A, THTPA, TIMM17B, TIMM8B, TJP1, TLE4, TM2D1, TM2D2, TM2D3, TM7SF2, TM7SF3, TM9SF2, TMBIM4, TMCC3, TMCO1, TMED1, TMED10, TMED2, TMED4, TMED7, TMED9, TMEM106B, TMEM11, TMEM115, TMEM128, TMEM132A, TMEM134, TMEM141, TMEM14B, TMEM150A, TMEM150C, TMEM161A, TMEM178A, TMEM179B, TMEM18, TMEM205, TMEM208, TMEM219, TMEM245, TMEM259, TMEM266, TMEM42, TMEM45A, TMEM50A, TMEM59, TMEM80, TMEM9, TMEM9B, TMX1, TMX2, TNFRSF1A, TNNI1, TNNT2, TOGARAM1, TOLLIP, TOR1AIP2, TOR2A, TP53I13, TPGS1, TPPP3, TPRA1, TRAF4, TRAM1, TRAM2, TRAPPC1, TRAPPC12, TRAPPC4, TRAPPC6A, TRIB2, TRIM54, TRIM8, TRIOBP, TRIP6, TRMT112, TRPT1, TSC2, TSC22D1, TSC22D3, TSC22D4, TSEN15, TSEN34, TSG101, TSLIG3A, TSPAN12, TSPAN2, TSPAN3, TSPAN31, TSPAN33, TSPAN4, TSPAN5, TSPAN6, TSPAN8, TSPYL1, TST, TSTD1, TTC14, TTC32, TUBB2A, TUBGCP2, TULP4, TUSC3, TXNDC11, TXNL4A, TXNRD2, TYRO3, TYW3, UBALD1, UBE2G1, UBE2J2, UBE2R2, UBL3, UBL7, UBXN4, UBXN6, UFL1, UNC119, UNC50, UNC5C, UQCR10, UQCR11, UQCRC1, UQCRFS1, UROD, USO1, USP11, UTP3, VAMP2, VAMP5, VAMP8, VAPA, VASN, VDAC2, VEGFA, VKORC1, VPS16, VPS36, VPS37A, VPS4B, VPS51, VWA1, WASF2, WASF3, WASHC1, WASHC3, WBP2, WDR13, WDR45, WDR6, WDR83OS, WDSUB1, WDTC1, WFIKKN1, WIPF3, WIPI2, WT1, WWC2, XBP1, XPNPEP1, YAF2, YBX3, YDJC, YIF1A, YIPF1, YIPF3, YIPF4, YIPF6, YPEL3, YPEL5, ZBTB10, ZBTB7C, ZC3H3, ZDHHC12, ZDHHC24, ZDHHC4, ZDHHC6, ZFAND2A, ZFP36L2, ZFPL1, ZFTRAF1, ZNF143, ZNF148, ZNF24, ZNF277, ZNF423, ZNF444, ZNF467, ZNF503, ZNF524, ZNF580, ZNF593, ZNF608, ZNF706, ZNF814, ZNG1A, ZNHIT1, ZNHIT2, ZNRF3, ZSCAN18

Column: Table1.xlsx-Supplementary_Table_S1-Unnamed_3
Genes (20): BGN, COL1A1, COL1A2, COL3A1, COL5A2, COL6A1, COL6A2, COL6A3, EMILIN1, FN1, LGALS1, LUM, MFGE8, MGP, PCOLCE, SPARC, TAGLN, THY1, TIMP1, TPM2
